Source: Rummagene, which extracts columns of genes from supplementary tables. Genes are given as human symbols even where the study used another organism, and not in the table's order.

Genes (37): SEC14L1, ETF1, GPT2, IGF2, CLMN, LAMP2, RAB17, MGAT4A, NFKBIA, KLB, HIF1A, STK26, CEMIP2, PGC, PLOD2, APP, MGAT5, GLS, SPP1, SLC39A14, SLC1A4, NSMF, RELN, CABIN1, DCDC2, PTPRK, ATP1B1, FAT1, SERPINE1, ALDH18A1, ELL2, PEBP1, CDK2AP1, TACC1, NCEH1, BCL6, SERPINA5
Column: mmc3.csv--ENSEMBL; mmc3.csv--gene_name

Paper: PMC10805669
